Paper: PMC9510055
Gene lists read by software from the paper's tables and supplementary files (Rummagene). Names were converted to human gene symbols, whatever the organism studied; row order is not kept.

Column: mmc4.xlsx-Table_S3_1_CD4_DEGs-Supplemental_Table_3_1_related_to_Figure_4_Differentially_expressed_genes_in_CD4_cells_between_low_responders_versus_control
Caption: CD4+T cells based on an adjusted p value cutoff of 0.05 (Figure 4B and **Table S3**)  Table S3. scRNAseq DEGs and Ingenuity analysis, related to Figure 4
Genes (1522): ORAI1, PTPN22, EIF3H, CBLL1, TRA2B, MT-ND5, ARPC2, GRK2, PERP, TOPBP1, EZH1, PFDN1, FAM76B, SERP1, YPEL5, ARID2, TMC8, CAPZA1, TES, CFAP298, ZC3H18, CCDC88C, RPS18, NAMPT, PRKAR1A, DAZAP2, SSR1, RPS29, ELOVL5, ARPC1B, ATF7IP, POLE3, ATM, CELF2, CLK1, TNRC6A, NDUFB4, YWHAQ, SLC7A5, LEPROTL1, RNPS1, CNOT1, PRPF38B, RSRP1, SIRT7, RPL17, FOSL2, FYTTD1, NAA50, SPTY2D1, ELL2, PCM1, FTSJ3, ZMAT2, BRD2, TP53BP1, NUP54, UBLCP1, PHIP, SH2D1A, HSP90AA1, RTN4, TNFSF8, SPATA13, SRSF2, ITGB1, SETD2, CYTH1, COPB1, ASH1L, ATP2B4, SECISBP2L, GPR183, SDR39U1, HNRNPUL1, AAK1, NDUFC2, STAT1, RPS21, CAMK4, COQ10B, EFHD2, COG3, PIM1, IPCEF1, HSP90B1, SURF4, DENND2D, MRPL10, JUND, TC2N, SLC8B1, SLC12A7, MLEC, CLEC2B, FYB1, TMEM245, YAF2, EIF2S2, MT2A, VPS37B, RIOK3, CCPG1, SPTAN1, RAN, PCED1B, CALM3, CHD7, H2AC20, RPN2, LAMTOR4, UBASH3A, TMEM87A, ESYT2, CXCR3, SH3TC1, GDI1, MAP3K4, RPL7A, RPL7, PPP3CC, KBTBD4, GK, SYNE1, EIF3K, CCDC59, BIN2, RASGRP1, TMBIM4, BATF, RUNX1, STK24, SIRAL2, CDC37L1, SSR2, ZZEF1, RNF138, CSRNP1, NINJ1, RPS5, TASOR, ELF2, TMPO, OTULIN, C6orf89, YPEL2, RBBP6, HCLS1, ETS1, TCP11L2, MRPS16, THOC3, CCR6, WIPF2, SCNM1, DNAJC1, RPS10, NBEAL2, NFKBIZ, MAML2, EEF1G, RNASEK, TMEM14B, LIME1, GLRX5, TSSC4, RESF1, AKT3, KPNA6, APMAP, VEZF1, CTNNAL1, PRNP, MT-ND4L, ZC3H7A, AMBRA1, ASCC2, CREM, PHACTR2, GTF2A2, ELAC2, FYN, SMARCC1, ARL6IP1, RILPL2, STING1, TACC3, STAT5B, UBR4, NDUFB8, IER3IP1, MRTFA, JAGN1, PI4KA, DPF2, CD99, PKIA, BAZ1A, KIF2A, LAGE3, BNIP2, IARS1, LRP10, KMT2A, NUMA1, ARID1B, GDI2, MT-ND2, PPA1, VIM, LYAR, PMPCA, CDC42, UPF2, NEK7, CREBZF, TIAM1, ARF5, ASMTL, KAT6B, TMEM50A, OGT, POM121, DNM2, SREK1IP1, SNN, RPL10A, GIMAP6, TAB2, GATAD2A, RICTOR, PRKACB, TACC1, SAT1, NDUFAF3, ZNRF2, GKAP1, DDX23, RPS15A, M6PR, PNPLA8, VPS39, ACTN4, TOP1, PLEC, AFF4, CCDC124, ZFP36, EPM2AIP1, TRIM27, VDAC1, PNISR, CSTB, MVP, KDM5A, MIA2, CD2BP2, PTPN11, ATP5MC3, PRDX6, ARLN, DDIT4, AARS1, COMMD7, PAXX, SLCO3A1, MGAT4B, TMEM43, RRP12, PFN1, FAM117A, BEST1, RPAP2, APOL6, MOB1A, SNU13, DGKA, CYLD, BLTP3B, ATP1A1, UBQLN2, KIF21B, TM9SF1, MALT1, BCL2L11, EPS15, CBLB, STK38, HIVEP1, CSE1L, NFAT5, CD46, TARDBP, CFAP36, TAP1, SAMHD1, EVL, GOLGB1, BLOC1S6, MGAT1, BUD23, GPAT3, GNA13, UPF1, NIFK, NELL2, ITM2B, DICER1, CD247, GUK1, MAP1LC3B, CKLF, TRA2A, ZNF217, PMAIP1, ITK, CSGALNACT2, BZW1, NR4A2, DUSP4, HIGD2A, SP100, OFD1, KDM5C, HLA-E, RGCC, IFITM3, ITGB2, GLIPR1, ARHGEF3, BACH2, ATP5F1E, SMIM12, AHCTF1, ARHGAP15, ACTN1, RPL32, NIN, CDK13, SBNO2, ZNF655, PRELID1, TUBA1C, TMF1, GCDH, PDE4DIP, FDFT1, RPS3, SRSF5, ARPC5L, GFM1, SLC6A6, CORO1A, GRHPR, PSMD4, NMI, DMTF1, SEC24C, RETREG3, ITGA5, NONO, AHNAK, ST13, EP400, RPL22, GPRIN3, FAM120A, NDUFA3, PREB, TNFRSF14, SQOR, EEF1A1, H1-2, RPS15, ATP2A2, SESN3, CAPRIN1, BCLAF1, FNIP1, KTN1, CNOT6L, CNOT2, FBL, COX4I1, PLAC8, UFM1, IQGAP1, RPS17, DEAF1, ANP32A, WDR36, ADAM8, TNFRSF25, PRKCQ, ARID4B, SNRPD2, ILRUN, RBM38, MEAF6, EIF3E, ZDHHC18, CNIH4, PHF11, DNAJC5, MT-ND4, EP300, SMG7, RNF213, MT-ND1, IFITM1, CCR4, RPL31, MFHAS1, RAPGEF1, CEBPB, PHF3, IFNAR2, IL10RA, GNL2, COX6A1, ATP5F1D, SERINC5, PGK1, KPNB1, LCK, LMNA, CYSTM1, CTSS, WIPF1, NPAT, LRRC41, FLNA, ITSN2, RPL6, PPP1CC, MMP24OS, RNF34, CALM2, ATP9B, TM9SF2, SAMSN1, SEC61A1, PIAS1, ANKRD17, CHMP4B, NDUFA12, RPL14, TMEM204, RAB18, EIF4B, SESN1, SPG7, FAM177A1, TRIR, LSM3, MITD1, SUPT6H, GIMAP7, CRBN, ZNF830, ZBTB7A, COX7A2L, RPL29, TCF7, DHX8, SLC5A3, HEXA, PPP1R15A, MXD4, LATS1, PSMA5, TBCA, RPL18, EEF1B2, MAN2B1, APOBEC3G, JARID2, PTP4A2, GNB1, NBPF15, MED10, UBE2O, NLRC3, ZC3H12A, TBC1D15, UBE2B, TRAF3IP3, ZNF207, PTMA, UXT, POLR2J3, LBH, RPL30, IRF1, OSTF1, PTPRJ, SON, GMIP, SELENOH, DUSP16, CDC14A, BCL6, RPL26, GPR65, EHD1, PDXDC1, TMEM87B, NDUFS5, ARCN1, TIMP1, PLAAT4, FMNL1, PAK1, GIMAP5, AGPAT5, TSPAN14, SARAF, FIP1L1, SETD5, RNF115, DUSP10, TIMCC, TLK1, MICAL1, MACF1, IRF9, GRB2, RBM4, ZC3H15, AP5Z1, PRRC2B, MAML1, DDI2, S1PR1, BIN1, OTULINL, CAMK1D, N4BP1, RPL3, TIMM23, HNRNPLL, UBE4A, FHIP2A, BLTP1, PET100, ANKRD44, RPL11, SNRPC, PGAM1, CD7, DDHD1, CD27, LSR, TRIP12, RPL24, HSPBP1, TPR, KHNYN, YARS1, TRADD, MAP3K14, CRIP1, NUB1, LAT, DYRK1A, DEF6, POLDIP3, ERP29, CDK11A, PPP6R1, CYFIP2, ZNF292, CMTM7, LRCH3, IKZF5, BTF3, SNRPG, VPS13C, SS18, UBE2K, KPNA4, CMTM8, TMOD3, CCDC107, INSIG1, MT-CO1, TTC14, TGIF1, HMCES, GIT2, ZFP36L1, HNRNPDL, SRSF3, TAF11, YBX3, AP2B1, STRAP, AGO2, NFKB2, DBNL, TMEM250, STK17A, PTTG1IP, RNASEH2C, MIA3, BAZ2A, STMN3, RPL21, MYADM, SSB, GRSF1, MRPL34, NAA16, CORO7, PBXIP1, TNIP1, ICAM2, UBR5, PPP2R5C, DHCR7, ATP8A1, FOXO1, DDX6, RFFL, SART1, PGAP1, GATAD2B, LDHB, PHYKPL, ARHGEF2, TTC39C, EMD, DAP, PJA2, GBP2, TIGIT, PSEN1, CMSS1, UHRF2, GLUL, TOB1, KLF12, LSM5, RUNX2, MBNL1, PLEKHM1, TAGLN2, NUDT3, LDHA, STAT4, MCL1, SF3B5, CIRSR, PTPRC, HMGB2, CEMIP2, ATP5MK, RBBP7, S100A6, CLIC1, LENG8, AFTPH, CD82, H2AC6, RALA, RPS27, EPB41, P2RY8, ADNP, SMC4, KDM2B, EML4, LGALS8, LMNB1, UBAC2, RANBP6, FCMR, BNIP3L, RPL37A, PSMB7, BROX, DCAF15, MT-CO3, NDUFB1, MFSD12, LYPD3, ZC3H12D, PTGES3, MTFP1, S100A11, PMEPA1, NLRC5, TAMALIN, CTBP1, ANXA1, MX1, U2AF2, BIRC3, EDEM3, GYG1, METRNL, GPCPD1, ARL8A, ARHGDIB, TGOLN2, ADPGK, RBM39, SLC7A6, NIBAN1, LRRC8D, DDX19A, TBC1D10C, RASGRP2, CTSB, LRRC8C, CCDC85C, HOOK3, HAX1, TRABD, HSPH1, UFL1, SLK, CDC27, GBP4, TSLIG2, SHFL, MAP1LC3A, SP140, RPS25, ADK, NDUFV2, ZBTB38, YIPF5, PCBP2, ANTXR2, ZNF746, SHKBP1, CAMTA1, ATXN2L, SLAMF1, POLR3E, ACTR2, IL16, OASL, CCNI, ZFP91, LCP2, MYH9, RAD21, GRAMD1A, ZYX, LYSMD2, MYL6, SMIM26, STK10, SPOCK2, TMSB4X, TNRC18, CD6, H1-4, AHR, RASA2, IKZF3, ZDHHC20, FYRD1, HERC1, SOCS1, SMCHD1, BIRC2, COA6, NCOR2, C11orf58, ITGA4, MSN, BICDL1, STIP1, ARID5A, PREX1, KDM4C, UFD1, ATOSA, RPS3A, ATG14, GPN1, CNOT8, CRCP, RNF166, NSMCE1, PLEKHA2, PRORP, TXNL4A, RPL12, PARP1, ANKRD13D, ZAP70, ARL4A, CCDC92, C6orf120, SHPRH, TTC1, CTC1, SRPK1, EPRS1, HSP90AB1, ARAP2, ATP11B, KPNA5, UQCRQ, STRIP1, ACP1, PDE7A, HNRNPD, GNB5, MAP4K4, MACROH2A1, TSC22D4, CARD8, RPS13, C8orf33, MT-ATP6, S100A10, ZNF267, LUZP1, VCF1, UGP2, IL6R, EXOC1, AKNA, GOPC, BEX3, TTC3, MT-ND3, P4HB, EEIG2, RPL34, ATF6B, HECA, ARL6IP5, ARHGAP30, PSMB9, HMGB1, FERMT3, ARHGEF1, RPS6, EIF5A, ITGAL, ATP1B3, PCID2, CHMP7, CDC42EP3, MYO1G, UBE2Z, POLR2J, RNH1, ARID5B, PLCL2, ADGRE5, ABI1, LIMS1, MARCKSL1, ITPKB, UBN1, OCIAD1, SMG1, NOP53, UBA52, FOXJ3, IL32, WDR1, RBL2, ATXN1, NOTCH2NLC, SMAD3, MAP7D1, TUT7, KDM2A, NCKAP1L, MZT2A, RPS6KA3, COTL1, CD47, ARL2BP, DEGS1, METAP2, CARD16, NBEAL1, LRRFIP2, TAPBP, FUS, LGALS1, MED31, KLHL24, FAS, TLE4, HMGN2, PRKCA, ALOX5AP, LARP1, SYPL1, TANK, RNASET2, CYBA, NOSIP, STYX, RHOF, CLDND1, PKM, PNRC1, C14orf119, HSPD1, MFSD11, TXN, ZNF800, RPL28, RTCB, WIPI2, PACS1, RBPJ, CCNK, SASH3, SMURF2, SLC1A4, GMCL1, YPEL3, TRIM24, ZNFX1, SEPTIN1, SH3KBP1, SLC12A6, PTPRA, PRPF40A, IDS, TOMM6, TMA7, ATF1, SLC16A3, NFATC2IP, RAB3GAP2, SPART, PLP2, MDH2, EIF1, CD5, AIDA, AFF1, SFPQ, CREBRF, GABARAPL1, CDK6, FURIN, SH3GL1, DGCR6L, EIF4A2, SCAF4, CMTM6, GPR171, ZNF12, CSK, THUMPD1, HERPUD1, CORO1B, DIP2A, ID2, NDUFA1, PARK7, CLINT1, HAGH, UBR2, RPS23, SRSF4, MIDEAS, CCT3, EHMT1, AKAP13, SLFN5, BRAP, RPL19, PARP8, STMN1, CXCR4, NT5C3A, SC5D, PFDN5, TPRKB, RAB27A, TOMM7, CTDSP1, ATP6V0C, ADAR, SOD1, RPL35, PAG1, ANKRD49, SNX25, IAH1, KIF3A, DNPH1, ATP5PB, ORAI2, ANXA2, LPIN1, RNF19A, TRMO, NPM1, SORL1, CCR7, UBTF, SEC14L2, TMEM259, CLTB, TRIM4, RPS12, NTMT1, GRAMD1B, JAK3, GTF3C1, MAP4K2, FUNDC2, EHD4, TRAPPC10, PITPNC1, SKP1, RPS16, BTG2, RBM5, ANXA5, FAM204A, KDM4B, ACTR10, RIPOR2, SMPD1, SH2D2A, TOMM20, JAML, MRPS34, TNPO3, THEM4, JMJD1C, PIK3CA, CD48, CD37, ABCC1, ARID1A, BHLHE40, EDEM1, CCNG1, BRD4, ARF6, RIPK1, ATP6AP1, TNFRSF1B, CFLAR, TMBIM6, HEBP2, API5, GIMAP4, DYNC1H1, OTUD4, BCL11B, RPS24, PIK3C3, ZMYM5, RALGDS, GLCCI1, RPS4X, RPL5, LITAF, RSRC1, CTCF, SREK1, HADHA, ISG15, NFATC1, MAPRE2, ZNF146, HOXB2, MARK2, TRIM8, SEM1, ADD3, PDS5A, CASP4, TXNIP, INPP5D, SYNC, BACC1, SCAF11, SDHA, ATP5ME, DR1, MBP, KMT2C, TAGAP, DCAF7, EIF3L, CHMP1B, EEIG1, SDHB, AREG, PLEKHO1, OTUB1, GIMAP2, NFATC2, ALDOA, ATP5PO, TLN1, GFPT1, DDX21, DHRS7, MAT2B, COMMD6, SMPD4, SLC7A6OS, JUNB, FAAP20, FBRS, STK38L, YWHAH, FOS, CDC25B, STK17B, CEBPZ, ETV6, HAUS3, CD59, ZNF428, GTF2B, DDRGK1, TBL1X, DHX30, JUN, SKI, HNRNPU, NDST2, LY6E, RORA, TARS1, ITGB7, CTSL, SBF1, TRAM1, OGA, CERK, FNTA, SLC39A8, DNAAF2, LNPEP, TBL1XR1, ZNF331, PPT1, SELENOK, NARS1, SPPL2A, TNKS2, MRPL52, SREBF2, CCDC57, ARHGAP4, SLC38A1, ALKBH7, CCDC66, PPP3R1, PTPRE, TRAPPC4, RACK1, HELZ, SMARCC2, C12orf57, MECP2, EIF3F, DNAJC3, ANXA6, VCPIP1, DNLZ, MARF1, GLB1, MAGOH, TRANK1, IFI16, ABLIM1, NSD3, RANBP2, ARGLU1, ELF4, PSME1, SIPA1, ADCY7, CTDNEP1, IPO7, CLTC, ERCC5, XPO1, FOXP1, SIVA1, ANKRD12, PIKFYVE, HINT1, ARRDC2, SRA1, PRP4K, REPS1, LDLRAD4, WAS, GNL1, CCDC28A, ATP5MG, CASP8, NKD1, PPM1A, RNF11, NANS, PCNX1, CLEC2D, SLCO4A1, GYPC, PPP1R16B, SEMA4D, RPL35A, SNRNP200, WDR26, PUM2, USF2, QRICH1, SNX2, CCDC32, GATA3, TESPA1, ESYT1, BCL7B, RPS9, TMX1, BRD9, SEPTIN9, MBD4, BTG1, CAB39, LPAR6, GAPDH, WNK1, PHLDB3, MRPS33, PSIP1, RAB5IF, TSHZ2, CD58, TMEM127, VEZT, C9orf78, DNAJC4, DDX5, UTP3, OPTN, NDUFB7, CXCL16, SYTL3, ZNF638, HECTD1, PTBP3, SELL, PCBP1, VPS72, HLA-C, NACA, IVNS1ABP, FAM133B, PPIA, ERAP1, KAT6A, TRAF1, RPS20, HUS1, ZBTB43, GLTP, NR3C1, CAP1, APRT, COPG1, EEF1D, THAP7, ANP32E, DCXR, RPS11, SACM1L, NAA60, POP4, CDC42SE2, PRDM2, BUD31, GSTM3, SEPTIN2, ELOVL1, CCNH, RARA, MED15, RNF145, SH2D3A, MPZL3, GSTK1, LPXN, MT-ND6, SLC25A46, WASHC4, RPL13, ZNF592, LEF1, GGNBP2, EXOC8, CALCOCO2, TRAK2, KLF2, RPLP2, RAB5A, REST, SENP7, PPIE, SP110, SNX5, CCND2, GLG1, YME1L1, KLF6, CRNKL1, CDK11B, ATP13A3, MKNK2, LMAN1, CHD4, MT-CO2, PITHD1, GGA2, CD44, RNF6, FBXW5, ZNG1B, DPYD, ERN1, NPLOC4, RPS7, PPP1R18, OTUD5, PRDX2, MT-ATP8, CD2, RASAL3, APEX1, TOP2B, ATP2A3, CMTM3, CAPN2, GNG2, NME2, STIM2, UPP1, SEC16A, AP3D1, GOLGA8B, GNAI2, TMC6, GID8, CNN2, BCOR, USP4, GPATCH8, H1-3, PIN1, OVCA2, PBRM1, RPS14, TCP1, UBXN4, RSRC2, CPSF6, SLC25A3, KLRB1, TASOR2, IK, BRWD1, KLF3, FTH1, C22orf39, NMT1, EPHA4, POM121C, PPIH, HMGXB3, USP3, FRYL, RPL10, SMDT1, SRCAP, TPP2, CARS1, EIF3J, S100A4, TM2D3, OGDH, NCK2, FRMD8, ZNF91, IL2RG, GLS, SAMD9, DUSP1, RAB5B, KRAS, RAC2, TENT5C, RC3H1, NOTCH2, SND1, STK4, CD3E, RPL9, GNPTAB, LSP1, CLIP1, RPL38, AP3B1, RASSF5, TGFB1, XRN1, TMBIM1, SVIP, EIF3A, UXS1, PDXK, RPS8, GSPT1, GNL3, RUNX3, SMARCD1, MT-CYB, NDUFB2, CALM1, SUPT5H, MAF, SERPINB9, FAM50A, TNFAIP8, SYNE2, TXLNG, FAU, CST7, ELF1, TNRC6B, RTN3, SRGN, PRRC2C, CD74, KPNA3, RANBP9, RPL18A, CDC26, PRRC2A, OST4, FGFR1OP2, NUP58, CCL5, RPS26, RIC8A, RNF4, BPNT2, PBX4, NEU1, HK1, RABGAP1L, RAD23B, FTL, TAOK3, ANXA2R, CD96, BRD7, MRPS5, IP6K1, POLR2K, OSER1, AAR2, JAK1, PSMD6, ADSL, METTL26, CD55, EXOC3, SELPLG, RPS27A, TAP2, SERPINB1, PLEKHG2, IL6ST, UBQLN1, ARHGAP45, TAX1BP1, EID1, H3-3A, EIF4A3, UCP2, RPL23, IRF7, NDE1, SEC61G, ACTR1B, RFC1, GCC2, RNF130, EMB, ARPC3, CHD3, PTPRCAP, PIK3CD, CD52, CSDE1, ERO1A, LASP1, TRPC4AP, NEK1, RNF168, LCOR, KIF22, UBE2L3, RNF187, TBC1D4, CACUL1

Column: mmc4.xlsx-Table_S3_3_CD4_IPA_Upstream-Supplemental_Table_3_3_related_to_Figure_4_IPA_upstream_pathway_analysis_of_DEGs_in_CD4_T_cells_between_low_responders_versus_control
Caption: CD4+T cells based on an adjusted p value cutoff of 0.05 (Figure 4B and **Table S3**)  Table S3. scRNAseq DEGs and Ingenuity analysis, related to Figure 4
Genes (49): LCN2, AR, TGFB1, SIRT1, IFNG, MYOD1, WNT3A, IL6, CSF3, IL2, SYK, AHR, MYC, HIF1A, SMAD4, CXCL8, ITGB1, IKZF1, IL27, MYCN, RUNX2, CXCL12, BRD2, IL15, APOE, TWNK, PTP4A1, CCND1, EBI3, PML, FGF7, IL10RA, SPP1, AGO2, STAT1, TNF, CTNNB1, NF1, ZBTB16, RPSA, SIRT3, LONP1, MAPK1, AGT, RICTOR, SPI1, OSM, IFNB1, SNCA

Column: mmc4.xlsx-Table_S3_6_B_cell_IPA_Upstream-Supplemental_Table_3_6_related_to_Figure_4_IPA_upstream_pathway_analysis_of_DEGs_in_B_cells_between_low_responders_versus_control
Caption: CD4+T cells based on an adjusted p value cutoff of 0.05 (Figure 4B and **Table S3**)  Table S3. scRNAseq DEGs and Ingenuity analysis, related to Figure 4
Genes (12): SREBF1, ALKBH1, LONP1, TWNK, LIF, LARP1, NSUN3, DAP3, MYC, MYCN, MLXIPL, SIRT3
